Gene lists read by software from the paper's tables and supplementary files (Rummagene). Names were converted to human gene symbols, whatever the organism studied; row order is not kept.

Genes (19): AAAS, ABCC3, ABCG1, ACBD3, ACBD7, ACOT13, ADA, ADCY8, AIF1, AKAP12, ALOX5AP, ANPEP, ANXA3, APOBEC1, AQP11, ARG1, ARHGAP9, ARHGDIB, ARPC2
Column: 1742-2094-9-141-S1.pdf-0-A530032D15RIK
Caption: The most upregulated genes include ARG**1**  Additional file 1Table S1  Click here for file

Genes (25): CASP6, CASP8, CCDC134, CCL11, CCL13, CCL2, CCL8, CCT5, CD274, CD300A, CD300C, CD37, CD52, CD53, CD68, CD74, CDKN1A, CEBPB, CEP76, CFB, CLCN2, CLEC10A, CLVS2, CMA1, CMPK2
Column: 1742-2094-9-141-S1.pdf-3-CASP4
Caption: The most upregulated genes include ARG**1**  Additional file 1Table S1  Click here for file

Genes (25): CRYAB, CSF2RB, CSF3R, CTSB, CTSD, CTSS, CTSV, CXCL10, CXCL11, DAB2, DDX60, DGKB, DHX58, DKKL1, DOK2, DOK3, DPAGT1, DPEP2, DRAM1, DSPP, DUSP14, EFHD2, EHBP1, NR2F6, RIGI
Column: 1742-2094-9-141-S1.pdf-4-CRHR2
Caption: The most upregulated genes include ARG**1**  Additional file 1Table S1  Click here for file

Genes (14): CYRIB, FASTK, FCGR1A, FCGR2A, FCGRT, FCHSD2, FGL2, FN1, FRRS1, FSIP1, FTL, GALNT6, GATM, GBP7
Column: 1742-2094-9-141-S1.pdf-5-FAM46A
Caption: The most upregulated genes include ARG**1**  Additional file 1Table S1  Click here for file

Genes (8): ADGRE1, EMILIN2, EMP3, ENPP4, EVI2A, EXOC5, FABP7, FAIM2
Column: 1742-2094-9-141-S1.pdf-6-EHD4
Caption: The most upregulated genes include ARG**1**  Additional file 1Table S1  Click here for file

Genes (26): ATOSA, FOCAD, GARRE1, KLB, KLF10, LAPTM5, LAT2, LCN2, LCP1, LGALS1, LGALS3, LGALS3BP, LGALS9, LGI4, LILRA6, LILRB4, LINGO1, LIPA, LITAF, LNPEP, LPXN, LRRC25, LY6E, LY6S, LYZ, NRROS
Column: 1742-2094-9-141-S1.pdf-10-KIAA0226
Caption: The most upregulated genes include ARG**1**  Additional file 1Table S1  Click here for file

Genes (22): MAN2B1, MANF, MAPK3, MAPRE2, MEST, METRNL, METTL2B, MMP12, MMP27, MPEG1, MPZL2, MRC1, MRS2, MS4A7, MS4A8, MSI1, MTHFS, MVD, MX2, MYO1F, NAA38, NAGPA
Column: 1742-2094-9-141-S1.pdf-11-MAFB
Caption: The most upregulated genes include ARG**1**  Additional file 1Table S1  Click here for file

Genes (24): NAMPT, NANOG, NCF1, NCF4, NFE2L2, NPC2, NPLOC4, NR2F2, NRIP2, NUPR1, OAS2, OASL, OLFML3, ONECUT2, OR4K5, OSMR, OSTF1, P2RY6, PARP12, PARP14, PCF11, PDCD6IP, PDGFD, PDIA4
Column: 1742-2094-9-141-S1.pdf-12-NAIP
Caption: The most upregulated genes include ARG**1**  Additional file 1Table S1  Click here for file

Genes (24): SASH3, SAT1, SCG5, SDF2L1, SEC14L2, SERPINA3, SESTD1, SFRP2, SFSWAP, SIRT1, SLC25A42, SLC28A2, SLC39A6, SLFN12, SLTM, SNX5, SP110, SPI1, SPP1, SRGN, ST18, STARD3, STAT1, STEAP2
Column: 1742-2094-9-141-S1.pdf-14-SAA1
Caption: The most upregulated genes include ARG**1**  Additional file 1Table S1  Click here for file

Genes (18): NDC1, STING1, TAP2, TBXAS1, TCIRG1, TFEC, TGM4, TIMP1, TIPE2, TLR1, TM9SF2, TMED3, TMEM106A, TMEM107, TMEM145, TMEM176A, TMEM176B, TMEM51
Column: 1742-2094-9-141-S1.pdf-15-TALDO1
Caption: The most upregulated genes include ARG**1**  Additional file 1Table S1  Click here for file

Genes (13): NME8, TRPC7, TSTD2, TTC7B, UNC93B1, UXS1, VAT1, VAV1, VIM, ZC3HAV1, ZNF106, ZNF281, ZNF449
Column: 1742-2094-9-141-S1.pdf-16-TRMU
Caption: The most upregulated genes include ARG**1**  Additional file 1Table S1  Click here for file

Genes (19): ACBD3, ARG1, AZI2, C3AR1, CCL8, CD74, CEP76, HLA-B, HLA-C, HLA-E, METTL2B, ONECUT2, PCF11, PSMB9, SAA1, SFSWAP, SRGN, ST18, TNNT3
Column: 1742-2094-9-141.nxml--Molecules
Caption: with amplified cDNA from LCM-isolated ependymal cell RNA for a number of genes (Table **3**)  Verification of infection-induced gene expression in the ependyma by real-time PCRARG1MRC1B2MC3CCL2CCL12CXCL10CXCL11FN1STAT1H2-Ea

Genes (9): ARG1, B2M, C3, CCL2, CXCL10, CXCL11, FN1, MRC1, STAT1
Column: 1742-2094-9-141.nxml--Gene_symbol

Paper: PMC3527296
